Paper: PMC8787219
Source: Rummagene, which extracts columns of genes from supplementary tables. Genes are given as human symbols even where the study used another organism, and not in the table's order.

Column: DataSheet_2.xlsx-Table_S4-Table_S4_SMGs_mutations_associton_with_ICI_response_and_prognosis_based_on_univariate_and_multivariate_analysis
Caption: progression-free survival (PFS), and ICI types of the above eight studies are shown in **Table S1**  Click here for additional data file
Genes (27): TP53 NRAS COL4A3 COL3A1 DDX3X MPP7 THSD7B COL21A1 NARS2 ASXL2 CFH PARM1 ARID2 ST18 MARCO SPRED1 CDKN2A COL4A6 PPP6C CTNNB1 MKRN3 PRR11 NF1 PTEN BRAF HLA-DOA DCC
